Paper: PMC12804558
Source: Rummagene, which extracts columns of genes from supplementary tables. Genes are given as human symbols even where the study used another organism, and not in the table's order.

Column: 12672_2025_Article_4260.nxml-Table_1-Target_protein; 12672_2025_Article_4260.nxml-Table_2-receptor
Genes (14): AURKB BLM CA2 DHCR7 DUSP2 EBP EZH2 IGFBP2 KIF20A NUDT1 PFKFB4 SCN11A SKP2 TPX2
